Paper: PMC6857241
Source: Rummagene, which extracts columns of genes from supplementary tables. Genes are given as human symbols even where the study used another organism, and not in the table's order.

Column: 12974_2019_1601_MOESM6_ESM.docx-0-Unnamed_0; 12974_2019_1601_MOESM6_ESM.docx-0-Cytokine
Caption: cytokines: CCL1, CCL11, CCL13, CCL15, CCL17, CCL19, CCL2, CCL20, CCL21, CCL22, CCL23, CCL24, CCL25, CCL2**6**  Additional file 6: Table S1. Measured standard curves in CSF and serum and sensitivity values provided by the manufacturer. Measured standard curves above had a wide linear range and showed very close values to the ranges provided for serum values by the manufacturer. N.A. not provided by manufacturer
Genes (36): CXCL6 CCL13 IL2 CCL27 IL6 IL10 CCL19 CCL15 IL4 CCL7 CCL23 CCL20 CCL25 CXCL16 CXCL1 MIF CCL22 CXCL8 CX3CL1 CXCL11 CCL11 CCL17 CCL26 CXCL5 IL16 CXCL13 CXCL10 CCL1 CCL21 CXCL12 CCL3 CCL2 CXCL2 CCL8 CXCL9 CCL24
